Paper: PMC9782671
Source: Rummagene, which extracts columns of genes from supplementary tables. Genes are given as human symbols even where the study used another organism, and not in the table's order.

Column: materials-15-09019.nxml--Three-Point_Bending_Test
Caption: yield point Re were calculated. The results of measurements and calculations are presented in **Table 3**  Results of calculations of the bending strength and the yield point of platesFpl (kN)G1G2G3G4G5G6
Genes (5): BAG6 C6orf47 CLIC1 GPANK1 PRB3
